Paper: PMC11399414
Gene lists read by software from the paper's tables and supplementary files (Rummagene). Names were converted to human gene symbols, whatever the organism studied; row order is not kept.

Column: 41467_2024_51819_MOESM1_ESM.pdf-12-Nearest
Genes (5): SLC17A5, LSP1, SUSD5, NOTCH3, NXPE1
